Paper: PMC12047528
Gene lists read by software from the paper's tables and supplementary files (Rummagene). Names were converted to human gene symbols, whatever the organism studied; row order is not kept.

Column: mmc1.pdf-5-Gene; mmc7.pdf-41-Gene
Genes (31): ADGRG2 ANKRD49 CAMK1D CLIC3 DGKB FOXD4L1 FOXP1 GRAPL ITSN2 KIAA0408 LDLRAD2 LGR6 LRP1B NR3C1 PCNX1 PLEKHM3 PRDM16 PTK2B REPS1 RHEX RHOXF2 RIMBP2 STAT4 TENT5A TMC8 TNNT2 TSC22D3 TSPO2 UBA7 WDR86 ZNF846

Column: mmc1.pdf-6-Gene; mmc7.pdf-42-Gene
Genes (25): ARG1 CASP1 CD274 CTLA4 CXCL11 CXCL9 ETV7 FDCSP FOXP3 GBP1 GBP2 GSDMB GSDMD HAVCR2 IDO1 IFI44L KLRB1 KLRF1 LAG3 MLKL NLRP3 NOS2 PYCARD RIPK3 UBA7
